Paper: PMC11286529
Source: Rummagene, which extracts columns of genes from supplementary tables. Genes are given as human symbols even where the study used another organism, and not in the table's order.

Column: 41375_2024_2301_MOESM1_ESM.pdf-3-Unnamed_0
Genes (6): BIRC3, BTK, NOTCH1, PLCG2, SF3B1, TP53

Column: 41375_2024_2301_MOESM1_ESM.pdf-4-Unnamed_0
Genes (6): CCND2, CD27, CD38, CXCR4, IL6R, NR4A1

Column: 41375_2024_2301_MOESM1_ESM.pdf-4-Unnamed_1
Genes (7): CD27, CD38, CD5, CXCR4, IL6R, MS4A1, NR4A1

Column: 41375_2024_2301_MOESM3_ESM.xlsx-Table_S2-Table_S2_Gene_expression_signature_of_PF_and_RF_at_pre-treatment
Genes (388): ABCB1, ABCD2, ACP5, ACVR1B, ADAM8, ADARB1, ADCY4, ADM, AEBP1, AGPAT4, AHCY, AJM1, AMPD3, ANKRD13B, ANKRD24, ANKRD33B, ANKRD53, ANKRD6, ANO9, ANXA4, ANXA6, AP1S1, AP2S1, APOBEC3H, ARHGAP20, ARHGAP31, ARMH1, ASAP3, ATL1, ATOSB, ATP6V0E1, BACH2, BATF, BCL6, BID, BLMH, BLVRB, BRI3BP, BSPRY, BTN3A2, C12orf42, C17orf107, C19orf25, C19orf38, C1orf56, CACNA1D, CAPG, CAPN14, CAPN3, CARD9, CARMIL3, CASP10, CASS4, CCDC142, CCDC24, CCDC28B, CCDC68, CCDC9, CCND2, CD24, CD27, CD38, CD40LG, CD5, CD82, CDHR1, CDK2, CDYL2, CEP128, CES4A, CFAP263, CHDH, CHEK2, CHI3L2, CHST14, CIB2, CLEC17A, CLIC5, CLPB, CNKSR1, CNN2, CNNM3, CNR1, CNTNAP1, COL9A3, CORO6, COTL1, CPLANE2, CPNE5, CRACR2B, CTIF, CTNNAL1, CXCR3, CXCR4, CYB5R2, CYBRD1, CYSLTR1, DBI, DFFB, DLG2, DNAH10, DNAJC18, DNM3, DOK2, DPAGT1, DPYSL2, DTX1, DUSP16, DYRK4, ECHDC3, EEF2K, EEF2KMT, EFHD2, EHD3, ELL2, ENPP2, ENTPD1, EPN2, EPS8L2, ETS1, EVI2A, EVI2B, FA2H, FAM111B, FBN1, FCGR2C, FCRLA, FERMT3, FGD2, FHDC1, FLNA, FLT3, FOXP4, FPGT-TNNI3K, GALNT14, GAPDH, GCHFR, GEN1, GIMAP1, GLIPR2, GM2A, GNA11, GNAZ, GPC2, GPR137B, GPR174, GPR183, GPX1, GRAMD4, GRN, H1-4, H2AC20, H2AC6, HEMK2, HHLA2, HID1, HIVEP3, HLA-DPA1, HLA-DPB1, HMOX1, HMOX2, HOMER1, HRK, HSD17B12, HSF4, HSPG2, HTRA3, IDH2, IFFO2, IFI44, IFI44L, IKZF2, IL12A, IL17RB, IL23A, IL2RB, IL6R, IPCEF1, IRS2, ITGAL, ITGAM, ITGAX, ITGB2, ITGB7, JCHAIN, KCND1, KCNJ11, KIF11, KIF15, KIF18A, KIF5C, KLF3, KYNU, LAMC1, LAMTOR2, LCMT2, LGALS1, LGR6, LILRB4, LMNA, LRFN4, LSP1, LSR, LTK, LY86, LY96, LYSMD4, MACIR, MAD1L1, MAFF, MAP2K6, MAP3K21, MAP4K1, MAP4K3, MAPK12, MLKL, MPEG1, MPST, MRC2, MROH6, MS4A1, MS4A4E, MST1, MTMR8, MYBL2, MYH15, MYO1A, MYO1G, NAAA, NAPRT, NCF2, NDST1, NDUFB5, NF1, NIBAN3, NIPAL2, NOXA1, NPR2, NR4A1, NTHL1, NTNG1, NUGGC, OGFRL1, ORC6, PAK6, PANX1, PAPSS1, PAQR7, PARP10, PATL2, PDCD1, PDE1B, PDE6G, PECAM1, PHEX, PHLDB1, PLBD1, PLEK, PLEKHA7, PLXNB2, PLXND1, PNOC, PPARGC1B, PPM1J, PPM1M, PPP1R9B, PRPF40B, PTK6, PTMS, PTPN6, PTPRJ, PTRHD1, PWP2, RAB37, RAC2, RAPGEF5, RASSF2, RCBTB2, RDH5, REEP2, RGS10, RGS14, RGS19, RHEX, RIMS3, RINL, RNASE6, RNASET2, RNF24, RSPH4A, RTL6, RXRA, RYR1, S100A4, SAMD9L, SDK2, SELENOM, SELENON, SELP, SEMA7A, SEPTIN11, SERPINF1, SESN3, SFTPB, SGPP2, SHF, SIAE, SIGIRR, SIGLEC10, SIPA1L1, SLA2, SLC14A1, SLC16A11, SLC22A23, SLC25A35, SLC35B2, SLC5A5, SLC60A1, SLC6A6, SLCO4A1, SMAD7, SMTN, SMYD5, SOWAHC, SPAG4, SPATA13, SPN, SPRED2, SPTBN5, SRGAP3, SSTR3, SUSD1, TAGLN, TARBP1, TCFL5, TESC, TEX14, TFDP1, TGFBI, THAP5, TIGD6, TLE1, TLR7, TMED3, TMEM220, TMPRSS6, TMT1A, TNFRSF13B, TNFRSF1B, TNNI2, TNS2, TP53I11, TP53I3, TP73, TRIB1, TSPOAP1, TTC28, TTN, TUBB1, TUBB6, TXK, TYMP, TYROBP, USP11, USP27X, USP54, VAMP8, VAV1, VWA5A, VWA7, WDCP, ZBP1, ZBTB32, ZBTB7B, ZC3H12B, ZC4H2, ZFP36L2, ZMIZ1, ZNF200, ZNF362, ZNF385A, ZNF433, ZNF532, ZNF549, ZNF575, ZNF653, ZNF75A, ZSWIM4
